Paper: PMC11729587
Gene lists read by software from the paper's tables and supplementary files (Rummagene). Names were converted to human gene symbols, whatever the organism studied; row order is not kept.

Column: 12672_2025_1778_MOESM3_ESM.xlsx-Sheet1-Unnamed_1
Genes (18): ACAA1, ACAT1, ACAT2, ALDOB, CRP, DEFA1, FGL1, IL10RA, IL20RB, LBP, PF4, PIGR, PPBP, S100A9, SAA1, SAA2, SLC4A8, SPP1
